Paper: PMC11803853
Gene lists read by software from the paper's tables and supplementary files (Rummagene). Names were converted to human gene symbols, whatever the organism studied; row order is not kept.

Column: mmc1.docx-0-Primary_antibodies
Genes (29): PECAM1 CD81 ACTA2 KRT5 CDH1 AQP5 BPIFA2 CD34 BHLHA15 THY1 ITGB1 KIT ALCAM PTPRC KRT14 ACVR1 CD44 MKI67 SOX9 SOX2 CD9 KRT7 TP63 GOLGA2 CD63 MCAM KRT19 CDH2 VIM

Column: mmc1.docx-1-Primers_used_for_miRNA_expression_analysis
Genes (17): MUC1 KRT7 ACVR1 SMAD2 CD81 SMAD3 TP63 ACVR1B CDH1 CD63 CD9 GAPDH CDH2 KRT10 AQP5 FN1 IVL

Column: mmc1.docx-2-Gene_symbol
Genes (32): RPS27A CD82 TSPAN14 CD81 H3-3A GPC1 PDCD6IP ATP5F1B S100A14 GJB2 SLC3A2 S100A16 TXN HSPA8 HSPD1 NUP58 CDC42 ITGB1 TSPAN4 CD59 PTGFRN TSPAN1 HSPA5 SDCBP SDCBP2 HRNR SLC2A1 SLC7A5 KRT6A CD9 ADAM10 ITGA3

Column: mmc1.docx-3-Gene_symbol
Genes (8): PDCD6IP HSPD1 DCD ADAM10 PIP S100A7 HRNR NUP58
